Paper: PMC2265442
Source: Rummagene, which extracts columns of genes from supplementary tables. Genes are given as human symbols even where the study used another organism, and not in the table's order.

Column: 1471-2105-8-481.nxml--Unnamed_0
Caption: Detailed values for the optimized PWM models are in Table **3**  Details for PWM and SiteGA models of TFBS recognitionTF typeE2FHNF4IRF1ISGF3NF-κBPPARSF-1SREBPSTAT1
Genes (6): HNF4A IRF1 IRF9 NR5A1 PPARA STAT1
